Paper: PMC13753672 (part 35 of 61)
Source: Rummagene, which extracts columns of genes from supplementary tables. Genes are given as human symbols even where the study used another organism, and not in the table's order.

Column: PTR-40-6154-s001.xlsx-Sheet1-Unnamed_99
Genes (2124): LRRK2, TWSG1, INO80D, GHR, HNRNPDL, SARNP, AGPS, ZFX, PARPBP, RNASE4, PRRX1, SAMTOR, NRG1, CAV1, ADAM33, CERS4, B3GAT2, SPTY2D1, PAPSS2, TEX9, RFESD, AKAP7, IFT74, BCAP29, ATAD2, FBXO11, KMT5A, GINM1, RAD50, ATR, MED7, PLEKHN1, ZC3H12C, NAMPT, CYP27B1, NCALD, TLE2, MYLK3, CTDSPL2, SGPP1, MACF1, ZKSCAN2, IK, SPON1, SEMA6A, PREX2, ARL5A, CLVS1, ATXN7, ASCC3, OGFRL1, RAB27B, ZC3H6, PARG, FAM204A, PLAG1, ADAM10, PPIG, AHCTF1, DDIAS, TMED5, STK17B, KIF18A, PHF19, BBX, TBX15, TBC1D15, GNRH1, CDKL2, NEK1, NUS1, MX1, SCAF11, SORCS1, GPBP1, PANK3, MBTD1, ANKRD16, PHF20L1, WDR44, SPAG9, AMT, FAM199X, BBIP1, SLC8A3, RNGTT, RSU1, MASP2, SMIM24, EHBP1, MT-ND2, DBT, CYRIB, RASA1, RBM25, MTREX, ENAH, MID2, ARHGAP29, PUM2, SLU7, NXF3, OSMR, DYNC2H1, TRIM56, ERBIN, FRK, RGS11, REXO2, PTPN12, ECEL1, PUS10, MEF2A, ABHD3, HDGFL3, FILIP1L, DEPDC1, TCF12, MR1, PSMC6, COL8A1, ATP11C, EIF5B, XIAP, CCNL1, NOP14, RPE, PHIP, GBP4, FGFR1OP2, PPM1E, LRRC55, MET, UTP14C, CDC27, POSTN, ZBTB4, IREB2, ERCC6, ZKSCAN8, SUZ12, CCP110, PCDHGA12, SERPINE2, TBCE, ULK3, C1GALT1, VPS35, RNASEL, CHD1, PPEF2, UBA5, TTLL3, PDP2, LENG8, CARF, PIN4, TDRKH, ABCG4, CMC4, CCDC88A, YME1L1, GXYLT2, NLRP2, PRKG2, MED13, MATR3, RNF141, CCNG1, MFSD2B, CMYA5, ACSS2, CDH11, DDX3X, ABCA5, PPL, BRAF, NBN, PEG3, CCNT2, CDR2, STAB2, CRIM1, QKI, NHS, KLF9, CUL4B, SNX16, BDP1, RUNX1T1, PDE2A, CCL25, STXBP3, KLF12, DLG1, SMC3, WT1, TLR1, FEM1C, SNAPC3, ZC3H7A, PPP4R3A, SMARCAD1, FKBP3, DCLRE1C, CACNA2D1, APOL6, RND3, ALKBH8, EEIG2, TMF1, PNISR, TMSB4X, TAF4B, TRPV2, ABI3BP, TCF4, YY2, DENND10, TASOR, CFAP97, PRR14L, PCMTD1, LMOD1, COX20, MTHFD2L, CCNE2, SLC4A7, BMAL1, MVK, TFG, SPIB, ZGRF1, PTPN4, DZIP1, GOLIM4, ZKSCAN3, CCDC34, NUP210L, GOLGA4, CPEB2, SYDE2, SSB, SMARCA1, EDN1, CPNE3, MIER1, CCDC82, ADRA2A, PWWP3B, ERLEC1, PIBF1, ZBTB38, PIM2, WNK3, CFP, NAPB, TRPM7, PJA2, NEGR1, PIEZO2, ZC3H8, RNASEH2B, KRCC1, DMBT1, LSS, PKN2, CAPZA2, RC3H2, ZEB2, UPF2, SMIM15, HNRNPH2, RETREG1, REV3L, SEPTIN7, SAXO4, OSBPL8, HEATR3, DYNC2I1, HAS2, DNAJC3, LNPK, CDC37L1, TGFBR3L, JMJD1C, RBM26, SLC16A4, SLC7A3, FERMT2, PIK3CA, RGS2, EIF5A2, PRSS22, RMI1, TRMT10C, CP, TTC14, CAPS2, GMFB, LARP7, UTRN, ECHDC1, HMGCR, POLQ, NR2F2, ZMAT1, SDCCAG8, MZT1, MAPK8, BMPR1A, FYTTD1, TAF9, RBM6, SH3KBP1, FMNL2, RAC3, OXR1, ATP13A3, MAGT1, DDX50, METTL14, UCN2, ZFC3H1, CAPRIN2, DDX5, PPP1CB, MLH3, CSGALNACT2, SBF2, SOS1, MT-ATP6, SCOC, DDX52, ANKRD23, CNOT6L, CNTD1, COL5A2, CEP290, AKAP11, SOCS2, CCDC112, CHD2, LUZP1, RALGAPA1, PARP14, ENY2, NMI, ADCY5, ZSCAN26, PNRC2, YTHDC2, CHD9, FSTL1, JAK1, CSPP1, FAM114A1, ARGLU1, CELF3, BBS7, NEXN, CCDC138, SETX, FAM135A, TNFAIP8, PRKCG, CCDC15, BFAR, ZMYM2, CACNB2, LOX, EOGT, ATRX, KCNE2, TAF1, CKLF, RANBP6, KIF14, DOCK4, RIOK1, AGO3, ANKIB1, ABRACL, GNG3, PICALM, RBMS1, AP4E1, FDFT1, SNAI2, ANGPT1, GOLGB1, MAGI3, TXNDC2, TMEM106B, PCDHB15, TAF15, ARHGEF33, ACAT2, CAAP1, HNRNPU, MIOS, MINDY2, INTS8, PYROXD1, ZSWIM6, CENPH, CLCN6, ZBTB26, SUB1, LIN7C, PTPN2, MTMR7, KANTR, TRAPPC6B, SPDYA, TOP2A, SLC35A3, PSD3, GK5, DYNC1I2, CCBE1, PAIP2, PPID, IKBIP, POLR3G, COLEC12, ATXN3, SRCIN1, CENPQ, BCLAF1, FANCB, PUS3, MYOM1, MYCBP2, NTRK3, RBBP6, SEMA6D, ACTA2, PAPPA2, PDE4B, P4HA1, RAB39B, SERBP1, KBTBD8, PCF11, PRXL2C, MSI2, CKAP5, SECISBP2L, SEPTIN2, PIGG, APC, TRAPPC8, TEAD1, TRMT11, LEKR1, ANKRD49, DENND1B, AVL9, TATDN1, MTSS1, RPF2, WNT10B, MECOM, DGKA, KRR1, DNAJC28, RNF207, ZRANB2, HYLS1, BRWD1, TSPAN2, RSRP1, RB1CC1, LATS1, NRBP2, NEIL3, GGT7, SLC66A3, SHOX2, BNC2, RASA2, NCAPG2, ABHD17B, IL18, SWT1, HNRNPA3, SELENOT, AGBL2, SGCD, SNX32, PHLDB2, MLLT10, ZBTB1, CYP11B1, PLEKHH2, ARHGAP21, NPFF, TOGARAM1, TTK, STEEP1, SON, STARD4, NCOR1, ATXN2, MTERF2, ZBED6, YPEL4, ANK2, NOC3L, KRIT1, PDCD10, MSS51, DARS1, CHPT1, LVRN, LPIN1, MRPL42, RBM39, TNRC6A, LIMS1, MOSMO, HMGN3, NKAPD1, LTV1, XRCC4, GLMN, PON3, FLT3LG, TGFBR1, RAPGEF6, LAMP3, BNIP3L, RBBP9, ATP6V1G2, P4HA2, CALD1, BAZ1A, SLC8A1, ZBTB37, GDPD3, SNED1, RAB11FIP2, ZFAND6, SLC25A36, DYNLT2B, SLX4IP, KRAS, LUC7L2, GXYLT1, RBM34, SPX, RFC1, ZC2HC1A, TMEM191C, BIRC6, ABI2, ARHGEF9, MSL2, RPS6KA3, HCN3, SLAMF8, DOP1A, ADAMTS14, EFCAB7, CUL2, BBOF1, TTLL6, PCDHA5, VAMP1, TERF1, SELENOP, CENPK, SPP1, ROCK2, TRNT1, RBPMS2, GPCPD1, NCKAP1, BET1, HLTF, SNX2, DBF4, HYCC2, ZC3H13, EEA1, MYL9, DNAAF3, U2SURP, ERAP1, TTYH1, ATG10, ASPA, UBA6, HERC6, PELI1, LDLR, FAM193B, ATAD2B, UCHL5, DZIP3, SNAP23, CHML, CNTRL, UNC13C, KTN1, SOCS4, CSF2, VWA5B2, CEP350, NKTR, TIMP3, JAM2, LPP, NCAM1, GOPC, PRRG1, PCDH7, DNTTIP2, MSH3, TTC39B, ESYT2, ACADSB, LIN28B, LNX1, IPO7, NOL8, SAP25, INTS12, ESCO2, SRFBP1, CCDC18, GPATCH1, ACKR5, OLR1, RAB8B, MYO5A, ECM2, ABHD18, DNASE1L2, MT-ND5, NCK1, TIPARP, BRCA2, PSIP1, ASPM, ZBTB20, ETFRF1, TCERG1, FAR1, KAT2B, SERPINB8, RSRC2, NAA16, MT-ND1, USP9X, ZNF292, EVI5, SLC18A2, ANKRD26, ARMCX3, CNOT4, CFAP210, UGT1A1, PDIK1L, CYP1B1, ITCH, CIBAR1, NBEAL1, TRIM24, OFD1, PWWP2A, LPL, KMT2E, EPS15, DDR2, SC5D, NOTCH3, RAB1A, KMT5B, CDKN3, USP32, ANLN, STYX, MAB21L1, CHORDC1, ARL13B, IGF2, CARNMT1, PHC3, RNF170, RANBP2, ZBTB11, RABGAP1L, RAB44, NPNT, RBM7, ANXA1, RSBN1L, PURB, PANK1, KMT2C, FKTN, RTN4RL2, KNL1, BAAT, SMC1A, NSDHL, LY6G5B, BAZ2B, CDH2, MTF2, QSER1, VAMP4, TTBK2, EIF4E3, DRAM2, DNHD1, CCDC50, PAPOLB, METAP2, CCDC191, RUFY3, ADAMTS16, BUB1, HNRNPH1, HPS3, LRRIQ3, ZMYND11, ADAM12, AKAP5, BCLAF3, CDK8, CEP135, TMTC3, AP1S3, BNC1, AGBL3, CEP83, LRRC4C, MBD4, CD24, FER, FNIP1, HSD17B7, XPA, PRKAB2, HACD4, CRELD1, CAPN7, CHMP4C, WBP4, WRN, TBX18, SORBS2, ODR4, FAM161A, AGER, HDAC2, SLK, EIF5, SFR1, GDF15, AP3M1, UBXN2A, JAK3, CRIP1, CASP12, PHYHIPL, WFDC12, LIMS2, LCORL, AKT3, TOPORS, HTATSF1, NPHP3, STEAP2, DDAH1, CCDC66, PPP2R3C, BMI1, ITGB1, NAB1, B2M, MAP9, ARID4B, SEC16B, DNAJB5, ACER3, PAPOLG, IFIT1, RMDN2, DMRTA1, ARHGAP12, CEP112, CWF19L2, RPGRIP1L, CDC5L, CABYR, ARSJ, WNT2B, GTF2H2, KIF21A, SLC15A2, ELAVL2, SVEP1, ETNK1, TCEAL8, FAR2, SCFD1, PRPF39, USP33, ADAMTS5, PRP4K, HOXA3, PCYT1B, FAM111A, ALCAM, ZMYM6, GNPDA2, PAXBP1, SLTM, DEPTOR, SPRY1, ATP7A, GRIA1, CNOT2, PIK3C2A, ZNF148, CCSER2, ATXN7L1, ETV1, EIF3E, IL6, SKIL, GPR137C, LPAR1, KANSL1, COMP, CDKL5, METTL5, MOB1B, MAN1A2, TNNI3, KIF3A, NSA2, SNX25, NOG, PPP4R2, ELF1, TRMT13, DMTF1, HOXD3, PHEX, FXYD1, PRELID2, GRPR, PDLIM5, SMIM10L1, ARMCX4, TCEAL1, OLA1, UVSSA, HOOK3, ARL14EP, NOP58, ZSCAN30, AP5M1, MAML2, ALPK1, TUBB2B, SQLE, CRNKL1, LIN9, H2BC4, EPRS1, IL1RAP, RABEP1, FRA10AC1, CXXC4, RGS5, LEO1, FLRT3, SYTL2, IQANK1, TTLL7, ITGA6, SGO1, STXBP4, SYCP1, TMEM72, USP1, UFL1, VPS13B, USO1, RCOR3, CETN2, TCAF1, CCDC17, NABP1, IKZF2, TDRD3, MAP3K15, PRKCA, PTAR1, CD46, RPF1, DLD, OAS2, TOM1L1, TRIM2, HDX, LZTFL1, PCM1, LPCAT2, GNAQ, PGGT1B, STRN, ATP11B, SLC30A9, TMEM236, DHRS9, FAM13C, CERCAM, UPRT, SNAPC1, ARIH1, TUT7, SDC2, TAGLN, LMBRD2, VCPIP1, NAP1L1, MIA2, PI15, ERGIC2, ARHGAP18, LCA5, SKIC3, RAD18, CASK, HCCS, MYO9A, SP100, USP16, KIF15, GPR75, TRO, GTF2H1, MAPK12, TTC3, CNTF, KIF20B, FAM184B, RAB6A, FDPS, WDR43, AKAP9, FAM8A1, CD160, DCUN1D1, ERICH3, SBNO1, FAM124A, SMARCA5, PKD2, NUDCD1, ACVR2A, EID3, MARCHF7, PLEKHA4, LIFR, USP34, FBXO48, INTS6, BRIP1, THRB, MAP4K5, CUL9, PROB1, NIPAL1, NKAP, TMX3, SRSF11, EGR1, FBXL22, MCTS1, FNDC1, NDC80, SHPRH, PPARGC1A, CSNK1G3, FAM76B, CCNL2, GIN1, CCDC169, PPP1R12A, UBN2, RNPC3, HOXA5, MT-ATP8, COX7B, PPFIBP1, FUT8, KLHL33, NEK10, CBX3, SGTB, TCEA3, VMA21, CEP162, GPC3, PDZK1IP1, ZFP90, PTN, ANK3, ESCO1, ELMOD2, MYNN, UGGT2, ODF2L, RELL1, STMN4, PDP1, RBBP8, DST, MX2, ZDHHC20, SPA17, RAB5A, ARFGEF1, TLR3, ZNF260, CKAP2L, DDX10, SENP7, SLC12A2, CALCRL, MAP1B, ABCA4, DGKH, ARMCX1, TJP1, CAB39, USP53, CTBS, CDC14B, FBXW7, LLPH, MT-ND6, PBRM1, CYP39A1, RRM2B, SLC25A27, KAT6B, MVD, PPP3CA, NRIP1, KIF5A, DYNLT3, NPAS3, LRRCC1, TRPM3, ACSL4, FAM169A, TPR, AZI2, AGTPBP1, PLAC1, RBM27, CDC42BPA, MTX3, CD109, TBK1, EDRF1, ITGBL1, ALPK3, PDZD8, FAM133B, TRIM43B, ZZZ3, UBXN7, DZANK1, POLA1, PRC1, STARD6, HAUS6, NNAT, MTM1, SYNCRIP, FAT4, TMEM184C, ITSN2, THOC2, PTBP2, CLOCK, CLK4, CPED1, SV2A, EFCAB3, SANBR, GLIPR1, SNX13, IFT88, GPRASP2, PNPT1, NAALADL1, BIRC2, ZHX1, BMPR2, HMGB1, COG5, GDF9, SEC23A, HAUS2, REL, VCAN, SERINC1, KIF4A, MT-ND3, WWP1, CCDC174, MYADM, MPDZ, DENND4A, ARHGAP5, TMEM255A, PAPPA, ACBD5, TSC22D2, RASGRP3, ZBTB41, SLC24A5, CDC50A, SAMD9L, GPR135, CEP170, RALA, NUCB2, SASS6, GKAP1, CATSPER2, ANKRD11, VGLL3, ACTR2, SLFN5, TMOD3, DEK, GOLGA1, GRK4, PDS5A, WAC, SYNE1, CD302, CNTLN, MBTPS2, NAALAD2, TANK, LCA5L, ATG4A, GABRE, H1-3, ABCE1, CEBPZ, SLC25A32, PDE1C, SUCLA2, MTUS1, CCND2, CCDC25, ATXN1, RO60, HMGN5, DMAC2L, DPM1, ZFP14, IGIP, LGALS4, NECAB3, LUC7L3, SYNJ2BP, TET2, LPAR4, CCDC148, INTS6L, EREG, TAOK1, ZBTB18, HGF, MLLT3, ATM, RBMX, SNX14, KDM5A, VPS13A, PLA2G4C, CAST, NUSAP1, FBLN5, AACS, CD2AP, THY1, TPP2, NR1D1, SMC4, MIS18BP1, DCAF17, GBP7, IL1R1, POLR1F, TYW5, GAS2, PLEKHA1, DLGAP5, CLCN1, BLZF1, GNG12, UBXN4, PCDHB16, S1PR1, KCNN3, CENPC, THSD1, CACNA1A, TAX1BP1, ETAA1, ALMS1, EMC2, PIKFYVE, H2BC8, KIF11, CLCF1, ASH1L, PTP4A2, STK38L, SEPTIN1, P2RX5, CEACAM1, GPHN, ZBTB10, TUBGCP5, XPO1, UBE2Q2, PCGF5, SYNC, ARL1, ADAM32, UBE2V2, FGFR4, EXOC6, MYEF2, ENO2, BTBD8, CEP70, USP45, RNF20, TMEM263, LRP2BP, RAPH1, HAPLN3, SNX10, PAK3, VPS50, KIF1B, IGF1, DCHS2, ORC3, MYSM1, SUSD2, REEP2, RAB30, CEBPG, PPP2R3A, NR2F6, ARHGAP4, SOWAHC, PPIL4, NOX4, LMO7, NOL7, RAB10, SHOC2, KANSL1L, RASGRF2, PBX1, RSRC1, UBR1, ARHGAP42, ITGB3BP, N4BP2L2, SEC31B, PRR18, SYT12, GGNBP2, LGALSL, CTTNBP2NL, CC2D2A, ATP2B1, EIF2AK2, CNOT7, DPY19L4, MMAB, ZC3H11A, RFX3, CELF2, DIPK1A, TENT5A, ORC4, BASP1, SH2D5, GUF1, RSF1, TAF9B, POU2F2, AHR, SOS2, GNL3, DAAM1, IL1RN, LYSMD3, TBC1D23, TRIM43, STAR, RPP38, ADH1A, IKZF5, MAP2, ZFR, IMPG2, NAA15, KDM3A, AMMECR1, HIVEP3, TMEM87B, CSDE1, CFAP36, PKIA, TM6SF1, LRCH2, RIF1, NXT2, MYBL1, PLK4, NFIA, PIAS1, KLHDC8B, KIZ, NUDT12, INHBA, HTR2A, CRBN, CREB1, TINCR, MPHOSPH8, FPGT, SCYL2, MEDAG, RNF13, PRPF40A, MBNL2, TSGA10, TNFRSF18, PPWD1, PLEK, CLASP2, YES1, POLK, COL5A3, MORC4, RFX7, DHX36, RALBP1, CLN3, ARHGAP11A, TRA2A, CNGA2, ZNF431, TET1, TMEM161B, GORAB, BLM, EIF3A, MEIS2, ZFP91, RASSF2, SMCHD1, AKAP12, ZDHHC17, FBXL3, CFAP100, CELF5, TRIM23, PPP1R3B, COL11A1, TTF1, CCDC73, MBNL1, N4BP2, SPTBN1, PALS1, INSIG1, SLC30A4, EDEM3, BPTF, RIOK2, GULP1, NBEA, CREB5, PLCB4, EFR3A, COL20A1, NEK7, NMD3, IL13RA1, TNPO3, BDNF, LIPG, SLF2, TNRC6B, JAK2, INPP1, FGF7, EBF1, FST, PPP4R3B, SEMA3C, TOP1, RNFT1, NCOA7, SEC62, CAVIN2, OMD, RAD17, MEGF9, ABCB7, WASHC4, PAPOLA, USP24, SMC2, ERCC6L2, GCFC2, HSPA4L, RBM41, F2R, SIRT1, SLC35G2, TSHZ1, OAZ3, IFT80, LIN54, ADSS2, MKLN1, MDM4, JRKL, BTAF1, EXOC5, PPIP5K2, TLK2, CUL1, TCP11X2, OSBPL9, TGS1, LRRC39, SREK1IP1, MSMO1, RCCD1, KLF7, ZEB1, RSL1D1, ARID3B, EPHA4, CEP128, VPS37A, PDE3B, ZBTB33, CHUK, TAF13, UIMC1, LPAR6, ERCC5, TIMM21, DNM1L, CCDC47, DQX1, DCN, NOVA2, SLC3A1, SYCE2, ANAPC10, CCDC62, HECTD1, FERMT3, FUNDC1, ANKRD1, IDI1, ALDOC, LCAT, H2BC9, UBA3, EBF3, GPR35, PMS1, NCAPG, CCDC59, FOXN2, TAF1D, HIF1A, SLF1, OCRL, ADAMTS6, CENPF, FNBP1L, H1-4, SCAPER, CNKSR1, SRRM2, ELL2, ARID4A, KCNRG, UBXN2B, SNX24, RLIM, PLCXD2, TNC, CXCL10, MPP7, ATF2, SACM1L, MTMR6, ADAMTS12, CLIP1, KDM6A, OGN, CHIC1, CAMSAP2, EMSY, HAS1, DOCK7, ROCK1, MASTL, CHD6, DDX60, RNF128, SFMBT2, THOC1, MUC2, ZFPM2, ONECUT2, LRIF1, ADAM22, SPATA6, PLEKHS1, HERC4, ASAH1, DTNA, MYCBP, EPC2, MTRF1, ITGA1, CFAP69, E2F5, DHX40, SIKE1, LSR, CHM, SMC6, CDC73, FLRT2, RPS24, BMAL2, UPF3B, HMMR, WAPL, ANKRD17, H2BC6, CETN3, NUCLEOLIN, RNF168, DNAJC7, NDUFAF4, SYNE4, SPATA1, C1GALT1C1, PNN, GNL2, LRRFIP1, CEP85L, FCHO2, COL27A1, FXYD3, SKA2, PCDH19, RBIS, NPAS4, COPS2, ANKRD37, SMARCA2, DNAJA1, FMN1, PPP1R42, MAN2A1, PLS3, STRN3, APPL1, FUBP1, SLC10A6, USF3, GNG2, SYAP1, DNM3, CPAP, NAE1, ZNF445, NIPBL, KLF6, GIGYF2, ERO1A, TM7SF2, PCYT2, EPM2A, GBP3, RB1, ESRRB, UBE3A, ADHFE1, DRC8, NSD1, USP25, PCDH18, ADCY1, KLHL28, CREBZF, HEMK2, SCAI, CDADC1, RICTOR, CACNB4, UQCRB, DMXL2, AFTPH, ZCCHC18, ECPAS, MARCKS, NRP1, RWDD3, ZUP1, SEC14L5, KIDINS220, G2E3, RLF, USP8, DCLK1, FBXW10, SPARCL1, PDCD4, VPS54, UNC13B, REP15, REEP1, LAT, PDE1A, EML4, VBP1, TMEM278, EML5, PI4K2B, GTPBP4, NR3C1, SETD2, DHCR24, S100A1, PLPP3, TRIM68, TCEAL9, NFIB, PCDHGC5, TRIM33, SNRNP48, F8, CEP295, GAB3, CDC42EP3, CFAP43, SLC25A40, PHF14, HAUS3, PRKDC, DNAJC13, STX1B, KIF5B, GPRASP1, ERRFI1, MT-ND4L, DIPK2A, SLC1A3, SNX4, PHKB, TIA1, CREBRF, R3HDM1, PHF3, SERPING1, IZUMO4, VAMP2, DENND4C, OSGEPL1, ZNF318, TBC1D19, SRSF10, COMMD8, NFE2L3, SRPK2, ALDH6A1, MTERF3, XK, NUFIP2, B3GNT6, SETBP1, IFT81, GGPS1, CKAP2, SLC4A4, CCDC122, CWC27, TASOR2, ARHGAP20, DSEL, RGS20, STXBP5, SEC63, CEP57, SH3BGRL, YTHDC1, IWS1, DDX46, ZFP57, SENP6, HSP90B1, SAMD5, OVGP1, TUG1, TPM4, ACSL3, TBC1D31, PROKR1, OSGIN2, SLC25A46, HPF1, MTDH, HECTD2, CCN4, ACBD3, SCN2A, H4C14, GNAI3, LANCL3, MTIF2, ADAM9, TAB3, PPEF1, FNDC3A, IFI44, PDK1, CDC14A, PCMTD2, RNF6, IMPACT, HACD2, SLC39A13, DNAI4, FSBP, STX17, FAM162A, DNAJC1, SP3, KDM7A, KIN, MPHOSPH10, CERS3, PTEN, SEPTIN11, TOP2B, IFIT2, F3, NSRP1, ATG3, MOB4, HELLS, POGLUT3, PLCB1, CDO1, NEMF, PKHD1L1, ZRANB1, STK3, NPM2, MGA, TRPS1, CUL5, CAV2, MYO1B, SPAG1, TRMU, EFNA2, ANKHD1, COL4A4, HOMER1, NIN, TBC1D8B, SHCBP1, WDR72, NPAT, CSGALNACT1, FOXP1, GRAMD1C, SYNM, CCDC39, SERPINC1, SRP19, APOOL, CCDC81, RSBN1, ABCA1, MOSPD2, YAE1, PRRC2C, ZC3H14, MT-ND4, RPL4, KIF23, OXCT1, VPS41, ADGRG6, SF3B1, LIG4, LACTB2, CASD1, ZMYM4, TAF7, ZBTB6, CAMK1D, ANG, CASP4, PPM1K, SH3GLB1, MAP3K2, FXR1, SREK1, GREM2, BOD1L1, ASXL2, COL28A1, TLCD3B, ELOVL6, STX16, SFXN2, NFAT5, ING3, MMUT, DRP2, MED14, UGCG, LRCH1, DIAPH3, CALML4, SGCE, CCDC171, GBP6, RNF32, CAB39L, TM6SF2, SLC10A1, MNS1, CHMP1B, SUCO, MANEA, USP15, P4HA3, BNIP3, ZFYVE16, RNF2, AIDA, GLCCI1, DSE, MERTK, SCD5, TUT4, MAF, RWDD1, ULBP1, SENP8, PSME4, ZC3H15, NEB, FBXO30, MBLAC2, METAP1D, TMSB10, PGBD1, ECT2, GLS, CEP55, XKR6, IQCB1, SACS, ZCCHC7, LNPEP, HOXD4, MIPOL1, MIA3, CCNC, WSB1, ZDHHC21, TBX6, RDX, SOHLH2, TBC1D12, MFAP4, OGT, STAG2, CUL3, PRPF38B, MALT1, EIF2S2, LYST, PCDHGC4, TMEM170B, GRM8, RUFY2, SOX4, ZFP2, ZMYM5, BCL11B, AXDND1, COL6A5, TPPP3, GCC2, ACAP2, CHAC2, RHOBTB3, IFT57, EIF2A, ST3GAL6, SPATA9, KLHL7, GPATCH11, PUM3, KIF2A, RTF1, PIWIL2, SCLT1, APOBEC1, ADAMTS9, CCNH, ANKRD12, SP4, TFPI, CNRIP1, DMXL1, ZFHX4, CCDC90B, YOD1, XRN1, AP1S2, SMC5, OSR1, GPR162, CPEB4, SPDL1, THAP2, UBR3, PLSCR4, GPRIN3, LYAR, DOCK11, LARP4, KPNA3, RBM4B, TPMT, ZRSR2, RRH, DNAJC21, TLK1, DNAJB4, CCDC77, ST6GALNAC2, EPGN, DKC1, KATNBL1, WDR38, PCNP, CEP95, PDS5B, CCDC186, CNEP1R1, TAB2, GREM1, ZFP37, RORA, GSPT1, PDZD2, TENT2, MAP4K3, WDR47, LARP4B, PDE4D, NPR3, SLC12A5, PNPLA8, ALG6, PLAA, CCDC80, PTBP3, MAST1, CENPE, RAP1A, TMEM132B, ERICH1, GABPA, MICU3, PURA, NPM1, KPNA4, ARCN1, S100A7A, EPM2AIP1, ICE2, MBD5, HSP90AA1, EFCAB8, GLIS3, PRSS27, VEPH1, KDM4C, TRIP4, RPS6KB1, VEGFA, MTCP1, KCNAB1, CEP192, SLMAP, FGF2, UGP2, YTHDF3, CCDC141, CLK1, FMR1, TRIM17, ZFP62, GEN1, SMG1, SPACA6, MRPL1, ADAMTS1, IDI2, MORC3, DNAJC2, NECTIN3, MKI67, PNMA1, CIP2A, MIER3, ATAD5, CCAR1, OCIAD2, SPOPL, ARMCX5, JAG1, USP47, PTX3, TIGD2, ESF1, GABBR1, FHL2, SEMA4G, CFAP251, FANCM, ISM1, CLMP, DIAPH2, ASAH2, CALM1, ZFHX3, RESF1, CCPG1, THBS1, TUBB3, RRBP1, JADE1, GATA3, CWC22, TMEM123, CERT1, GDPD2, BRWD3, TXLNG, AFF4, CBLN3, PGAP1, PRKD3, STAG1, TRIP11, TRAPPC2, ASPN, RNF146, ARHGEF6, BRCC3, CASP8AP2, CACYBP, MITD1, RBMS3, PMVK, TBC1D32, FNBP4, RP2, PLOD2, LPGAT1, RPGR, PRUNE2, MBIP, SRSF5, HMGCS1, AMN1, RNF151
